Gene lists read by software from the paper's tables and supplementary files (Rummagene). Names were converted to human gene symbols, whatever the organism studied; row order is not kept.

Genes (5): ALPL BST1 DYSF MGAM TLR4
Column: 41598_2025_Article_5792.nxml-Table_1-Genes

Paper: PMC12238415
